Gene lists read by software from the paper's tables and supplementary files (Rummagene). Names were converted to human gene symbols, whatever the organism studied; row order is not kept.

Genes (9): KSR1, CAMP, ADI1, CAP1, S100A12, PRKCB, IL1R2, COX17, VPS4B
Column: v1.xml-Table_2-Individual_exRNA_marker_validation

Genes (5): KSR1, ADI1, VPS4B, CAP1, IL1R2
Column: v1.xml-Table_2-Unnamed_3

Paper: PMC5741087
